Paper: PMC4433775
Gene lists read by software from the paper's tables and supplementary files (Rummagene). Names were converted to human gene symbols, whatever the organism studied; row order is not kept.

Column: v1.xml-Table_1-Protein
Genes (5): GLS, PKM, SLC2A1, LDHA, PDK1
